Paper: PMC8888497
Gene lists read by software from the paper's tables and supplementary files (Rummagene). Names were converted to human gene symbols, whatever the organism studied; row order is not kept.

Column: 13346_2021_Article_1032.nxml--Formulation_code
Caption: A range of polymers was used to fabricate dissolving MNs, as summarised in Table **1**  Composition of different hydrogel formulations used in MN fabricationF1F2F3F4F5F6F7F8F9
Genes (7): ATP5PF F2 F3 F5 F7 F8 F9
